Paper: PMC12201914
Gene lists read by software from the paper's tables and supplementary files (Rummagene). Names were converted to human gene symbols, whatever the organism studied; row order is not kept.

Column: v1.xml-TABLE_4-Unnamed_0
Genes (15): AQP10, GLI4, CRACR2A, MISP3, LMO1, APAF1, BTG4, SNX31, C8A, GPX7, PANX3, GNGT1, H3C7, MRGPRX2, CLCA2

Column: v1.xml-TABLE_5-Unnamed_1
Genes (7): OSGIN2, KLHDC8B, GRM8, EPHX3, UBAC2, GTPBP4, GMCL2
